Source: Rummagene, which extracts columns of genes from supplementary tables. Genes are given as human symbols even where the study used another organism, and not in the table's order.

Genes (145): ZYX, TMEM255A, MYO1G, IRF4, EXOSC7, STAB1, NRF1, RBBP5, SRGN, SPATA6L, KAT5, PLIN3, KLK6, PSTPIP2, C8orf33, MTO1, HBB, ZNF841, S100A7, AFAP1L1, KANSL1, TES, FGR, CCL11, ZNF8, LPXN, XPNPEP1, SNRNP25, XG, ZNF638, SLCO2B1, INPPL1, MAGEA4, PBLD, VASP, RREB1, CYBC1, HBA1, GMIP, CORO1A, TCHP, DYRK4, XDH, KHNYN, CALM3, NRBP1, CYB5R4, ZNF276, XKR8, STUB1, PTPRB, RNF103-CHMP3, SAT1, ZFTRAF1, CRTC2, CLEC17A, ITSN2, TMEM129, SLC39A4, EIF2B1, HBG2, H3C6, WDR4, CD79A, UBTF, XRRA1, ENTR1, MT4, HCLS1, ACAD9, ITPRIPL2, COTL1, UBXN2A, POLM, FRMD8, ZFPL1, S100A9, ISY1, CDV3, TRIP4, PPP2R3A, UBE2G2, ADAM8, TTC7A, RAB7A, POTEE, ALG1, TTC27, MTMR14, PARVG, CREB3L2, RASA2, RAB31, RPS6KB1, RNF125, NT5C1B-RDH14, KDM5D, ODR4, EFHD2, SNUPN, DNASE1L3, RTL6, MLKL, CSF3R, ARHGAP18, SGK1, POU2AF1, INPP5D, SLC25A39, NOTCH2NLB, MEI1, RNF149, DZANK1, TMEM67, KCTD17, COX17, PEX11B, TPM4, GAGE4, PLK2, NCSTN, DOCK2, CENPP, ISG20, PLXND1, SFTPB, DOP1B, IL4R, FKBP5, DDX5, VSIR, PDZK1IP1, FAM156A, NFAM1, NFKBIA, TRIM11, CHI3L1, BPIFB2, PAPSS2, TXNIP, TNFAIP3, SMAD5, G6PC3, CTNNBL1, CD163
Column: 13244_2024_1737_MOESM1_ESM.docx-1-Gene_name

Genes (144): CHCHD4, XKR8, INCENP, UBE3B, C2CD5, SUFU, TSKU, KIZ, TCN1, KLF6, RAB7A, SYT1, WTAP, DNAJA2, ITGA5, CDKL2, RGCC, DHX38, ARHGEF19, NUCB1, HIP1R, EFHD2, UGT1A6, RCAN3, C8orf33, HMOX1, IRAK3, DUSP22, PNPLA8, NIPSNAP3A, SNX33, GABPB2, ZNF740, KDM4B, ATP6V0D1, MPP1, H3C6, PDCD11, SPECC1, TRMO, KAT5, SPATA6L, RBAK, SKIC3, KREMEN1, PBDC1, TCHP, SOD2, CXCL1, NFKBIA, MAGEA4, ZFTRAF1, DBT, IL4R, TAF9B, CSF3R, FKBP5, CDC7, ENTR1, VPS37C, GLT8D1, PPIL2, SLC39A8, PLXNA1, ARFGAP1, CASK, POLM, PTPRB, TRIM17, TNFAIP3, LRRCC1, FAF2, SPIRE1, CNTNAP4, SLA, ZYX, CNOT12, SRSF2, ZBTB33, SLC25A39, KLK6, SLC18B1, ZNF8, NF1, TOPORS, MRPL57, ETS2, FAH, RBBP9, S100A7, SMAD5, MRPL53, STUB1, TRIM11, CRNKL1, PABIR1, PPARD, RREB1, FAM156A, ZFPL1, TRIP4, RBIS, CD163, FRMD8, ITSN2, MGME1, CDC40, NCSTN, BRD3, TCIRG1, NSRP1, DZANK1, ADAM8, FGR, NUP88, CASP6, RNF103-CHMP3, PLIN3, XDH, RNF149, USP19, CD36, TRMT10A, UGT1A1, SFTPB, PIN4, SLC25A42, RBM12B, RPS6KB1, UBE2G2, XPNPEP1, TP73, HBG2, TREX1, TMEM255A, GRPEL2, PCF11, S100A9, ESAM, CDH5, TNIP1, HNF4G, NFAM1, TMEM129
Column: 13244_2024_1737_MOESM1_ESM.docx-2-Gene_name

Paper: PMC11196479
